Paper: PMC4996252
Source: Rummagene, which extracts columns of genes from supplementary tables. Genes are given as human symbols even where the study used another organism, and not in the table's order.

Column: ov-5-035.nxml--Estimated_protein_expression_log; ov-5-035.nxml--Biomarker
Caption: TMN biomarkers in subcellular locationsExtracellularTSHRTPONISCD133CD44CAV-1LGAL3
Genes (5): CD44, PROM1, SLC5A5, TPO, TSHR
